Source: Rummagene, which extracts columns of genes from supplementary tables. Genes are given as human symbols even where the study used another organism, and not in the table's order.

Genes (432): A1BG, AAAS, AARSD1, ABTB1, ACAP1, ACAT1, ACTN4, ACTR5, ADAM15, ADISSP, ADRM1, AGAP3, AGFG2, AKAP17A, ALAS1, ALDH18A1, ALPK3, ANAPC13, AOPEP, APRT, AREG, ARHGAP26, ARHGAP39, ARPC1A, ARPC1B, ASB1, ASB6, ASPSCR1, ASTE1, ATAD3B, ATP5F1D, ATP5MC2, ATP5PB, ATP6V0D1, ATP6V0E1, ATP9B, AURKAIP1, BABAM1, BAIAP2L1, BCAR1, BCL3, BLVRB, BMP4, BOP1, BRI3, C19orf25, C3orf38, CAMTA1, CAPN8, CARD11, CASP9, CAVIN1, CCDC28B, CCDC59, CCDC9, CCRL2, CD63, CDC37, CDC42EP1, CDK11A, CDK2AP2, CDKN2A, CDYL, CENPV, CES4A, CFAP68, CHD4, CHKA, CITED4, CMTM4, CNPY2, COG4, COL18A1, COMMD5, COPS9, COTL1, COX17, COX7B, COX7C, CPSF6, CPT1A, CRIP2, CRYAB, CSNK1D, CSTF3, CTDSPL, CTSZ, CUEDC1, DAD1, DALRD3, DBI, DCLK2, DDAH2, DDOST, DDT, DDX23, DHCR7, DHX37, DIAPH3, DIO2, DMAP1, DNAJB11, DNM2, DOHH, DUSP23, DYM, DYNLT1, ECHDC2, EEF1G, EFEMP2, EFHC1, EHD1, EIF3F, EIF4EBP3, ELOB, EML3, ENO1, ENSA, EPS15L1, ERCC2, ERI3, ERLIN1, ETNK2, ETV6, EXOC4, FAAP20, FAM107A, FAM193A, FAM32A, FAM3A, FASTK, FDPS, FDXR, FES, FKBP2, FKTN, FLNA, FLYWCH2, FRAT2, FSAF1, FXYD5, GAK, GLI4, GMIP, GNA12, GNAI2, GNG11, GPT2, GTF3A, H1-2, H1-4, HCFC1, HDAC10, HEY1, HLA-A, HPS1, HSCB, HSP90B1, IDH3A, IFIT1, IFT122, IL10RB, IL36R, ILK, IMP3, IQCH, IRF9, ISG15, ITPK1, JOSD2, KALRN, KANK3, KAT8, KCTD11, KLHDC8B, KXD1, LGALS1, LGALS3, LIMS2, LMF2, LONP1, LOXL1, LRP3, LRRC20, LRRC56, LRRC75A, LRRC8A, LRRC8B, LZTS2, MAF1, MAFK, MANBAL, MANF, MAP1S, MAPKAPK2, MBD3, MED15, MGMT, MGST2, MIB2, MICAL1, MICAL2, MICOS13, MIEF2, MPI, MRC2, MROH1, MROH6, MRPL14, MRPL21, MRPL4, MRPL48, MRPL57, MRPS26, MSRB2, MTHFD1, MTRF1, MXD3, MYL4, MYL9, MYO9B, NAA10, NAA80, NAPRT, NAT10, NBAS, NDUFA3, NDUFAF3, NDUFB7, NDUFS7, NDUFS8, NDUFV3, NECAP2, NEIL1, NELFB, NENF, NFKB2, NFKBIA, NOP14, NPC2, NPM3, NPRL3, NSD2, NTMT1, NUDT1, NUDT13, NUSAP1, OCEL1, OGDH, P2RX4, P3H1, PAG1, PARP6, PBX3, PBXIP1, PCLAF, PDIA4, PDLIM1, PDRG1, PEMT, PEX11G, PGM2, PGS1, PHF11, PHLDA3, PHPT1, PKMYT1, PKN1, PLA2G15, PLAAT3, PLLP, PNPLA2, POLD1, POLD4, POLE4, POLG2, POLR2I, POLR2J, POLRMT, POP7, PPCDC, PPM1F, PPP1R12C, PPP1R15A, PPP1R7, PRDM11, PRELID2, PRELP, PROCA1, PSEN1, PSMA1, PSMB1, PSMB8, PSMC4, PSMD3, PSME3IP1, PTRH2, PUM3, RAB15, RAI1, RAPGEF3, RBM4B, RBM6, RCL1, RHOT2, RNASEH2A, RNF181, RNF187, RP9, RPL37, RPL38, RPLP0, RPS13, RPS27, RPS9, RRP1, RUFY1, RUVBL2, RXRA, RXRB, S100A6, SAE1, SARNP, SCAND1, SDF2L1, SEC61A1, SEC61G, SELENOM, SEPTIN9, SERF1B, SERPINB6, SERPINF1, SGSM2, SH3GL1, SHB, SHC2, SHISA4, SLC10A3, SLC16A13, SLC1A5, SLC25A19, SLC25A45, SLC27A1, SLC29A2, SLC37A3, SLC39A11, SLC66A1, SLCO5A1, SMAD6, SNRPD2, SNX33, SP100, SPATA7, SRD5A3, SRM, SRPX2, SSR2, STK40, STX5, SUMO2, SUPT5H, TAOK3, TEAD2, TFAP4, TGIF2, THAP3, THAP4, THAP7, THRA, TLE2, TMA7, TMEM115, TMEM250, TMEM42, TMEM91, TNIP1, TONSL, TP53I13, TPST2, TRAPPC2B, TREX1, TRIM44, TRIM69, TRMT61A, TRPV2, TTLL12, TUBG1, TUBGCP6, TWF2, TXNDC11, TXNL4A, U2AF2, UBC, UBE2I, UBE2L6, UBE2V2, UBOX5, UBR4, UBTF, UCKL1, UMPS, UNC45A, UQCRC1, UROD, UTP6, VAC14, VAMP5, VASP, VAT1, VIM, VKORC1, VTN, WASHC3, WDHD1, WDR13, WDR18, WRAP53, XRCC6, YBEY, ZBTB17, ZC3H18, ZCCHC24, ZCCHC3, ZER1, ZNF101, ZNF202, ZNF211, ZNF516, ZNF622, ZNF678, ZNF787, ZWINT
Column: 13059_2024_3331_MOESM8_ESM.tsv--genes

Genes (298): ACTR2, ADSS2, AFF4, AGGF1, AKAP11, AMD1, ANKRD13C, ANO6, AP3M1, APLP2, APP, ARHGAP29, ARHGEF12, ARHGEF6, ARID4A, ARID4B, ARMC8, ARPP19, ASAP2, ASH1L, ASXL2, ATE1, ATF7IP, ATG14, ATM, ATP2A2, ATP2C1, ATP6V1A, ATP7A, ATP9A, ATRX, B3GALNT2, BACH2, BAZ1B, BICD2, BICRAL, BLOC1S6, BLZF1, BRAF, BTAF1, BTRC, BZW1, CACUL1, CAMSAP2, CAPN7, CAPRIN1, CCDC93, CCNG2, CCNT1, CCNT2, CDK17, CDS2, CDV3, CEP68, CGGBP1, CNEP1R1, CPEB2, CPEB4, CREBZF, CRIM1, CSDE1, CSNK1A1, CYBRD1, DDHD1, DDI2, DDX17, DDX18, DDX3X, DDX3Y, DDX5, DDX6, DGKH, DHX36, DIP2B, DIPK2A, DLC1, DLGAP4, DSTYK, DUSP4, EDEM1, EFCAB14, EGLN1, EIF5, ELF1, ELK4, EPC2, ESR1, ETNK1, ETV3, EXTL2, FAM168B, FAM8A1, FBXO21, FBXO3, FBXO30, FEM1B, FOXO3, FXR1, G3BP2, GARRE1, GNA13, GNB4, GPATCH8, GPD2, GPR161, GSKIP, GTF2A1, GTF3C4, GULP1, HACE1, HAUS6, HBP1, HBS1L, HELZ, HIPK3, ICE1, IL1RAP, IL6ST, IPO7, ITGAV, KIAA0232, KIDINS220, KIF1B, KIF5B, KIFBP, KLF12, KLHL20, KLHL42, LAPTM4A, LATS1, LCOR, LIN54, LNPEP, LNX2, LRRC58, LUC7L2, MALT1, MAP3K2, MARCHF7, MBNL1, METAP2, MOSPD2, MRS2, MSL2, MTDH, MTERF2, MTMR6, NCOA1, NDUFAF7, NEK7, NIPA1, NKTR, NMD3, NPHP3, NPTN, NR1D2, NR3C1, NRIP1, NUFIP2, NUP160, NUP58, OGA, OSBPL10, OSBPL8, OTUD4, OXR1, PANK3, PAPSS1, PAXBP1, PBRM1, PCMTD1, PCYOX1, PEAK1, PEX2, PFKM, PIK3R1, PIKFYVE, PIP4P2, PJA2, PKN2, POLK, PPP1R15B, PPP2R5E, PPP4R2, PPTC7, PRKAA1, PRKAR1A, PRPF38B, PTAR1, PTPN11, PTPRS, PUM2, PURB, QKI, QSER1, RAB11FIP2, RAB2A, RAB5A, RAD21, RAPGEF6, RBL2, RBM27, RECK, REL, REST, RFX7, RICTOR, RNF11, RNF169, RNF19A, RPRD2, RTL6, RTN4, SARAF, SATB1, SCAF8, SCAMP1, SCRN1, SDE2, SEC24A, SENP7, SEPTIN10, SEPTIN2, SERINC1, SETD7, SF1, SIRT1, SLC25A46, SLC35G2, SLC38A2, SLC71A1, SLFN5, SMC2, SMCR8, SMG1, SNAPC3, SOS2, SP3, SP4, SPEN, SPTY2D1, SREK1, SRGAP2C, SRSF11, STK17B, STRN3, STT3B, STXBP5, SUZ12, TAOK1, TENT4B, TEX2, TGFBR1, TGOLN2, TIA1, TLE4, TM9SF3, TMEM106B, TMEM170B, TMEM245, TMEM39A, TMEM67, TMPO, TNKS2, TNRC6B, TRDMT1, TRIM44, TRIO, TSC22D2, UBE3C, UBN2, UBR3, UHRF2, URI1, USO1, USP38, UTRN, WAC, WDR82, WSB1, WWP1, XRN1, YME1L1, YPEL2, YWHAG, YWHAQ, ZBTB21, ZBTB34, ZBTB37, ZBTB4, ZBTB41, ZC2HC1A, ZC3H11A, ZEB1, ZNF33A, ZNF354C, ZNF41, ZNF737
Column: 13059_2024_3331_MOESM10_ESM.tsv--genes

Paper: PMC11328481
